Source: Rummagene, which extracts columns of genes from supplementary tables. Genes are given as human symbols even where the study used another organism, and not in the table's order.

Genes (17): CTSA, CTSD, EEF1A1, ENGASE, GAPDH, GDPD3, HEXA, HSPA5, HSPA8, IMPA1, PDIA6, PRDX4, RPS27A, S100A14, SERPINE2, SOD1, VDAC2
Column: molecules-27-02371.nxml--Gene_Name
Caption: subset of proteins more commonly expressed across individual lizards, indicative of functional stability (see **Table 1**)  Thirty most abundant proteins (Top30) detected in the femoral gland secretions of sand lizards. Top30 proteins were manually grouped by function with the help of the information available in the UniProt database [34]. IR: Intensity RankCTSDCTSAPDIA6HSPA5HSPA8GDPD3HEXAIMPA1LOC114593000LOC114581896LOC114582343LOC114582712LOC114581771LOC114581794SOD1PRDX4LOC114583714GAPDHRPS27AEEF1A1VDAC2ENGASES100A14SERPINE2

Paper: PMC9000839
